Paper: PMC8328085
Source: Rummagene, which extracts columns of genes from supplementary tables. Genes are given as human symbols even where the study used another organism, and not in the table's order.

Column: jciinsight-6-147413-s191.xls-Whole_Blood_Cluster_Markers-Unnamed_7
Caption: Supplemental Data Set 1
Genes (235): ADA, ADGRE1, ADGRG3, ANXA5, APOBEC3G, AQP9, ARL4C, BAX, BCL11B, BCL2, BCL2A1, BCL6, BIN2, BIRC3, BLNK, BTG1, CASP5, CBLB, CCL2, CCL22, CCL3, CCL4, CCL5, CCND2, CCR1, CCR2, CCR3, CCR5, CCR7, CD14, CD163, CD2, CD200, CD22, CD24, CD244, CD247, CD27, CD274, CD300A, CD33, CD36, CD37, CD3D, CD3E, CD4, CD40, CD44, CD48, CD5, CD52, CD6, CD63, CD7, CD74, CD79A, CD79B, CD86, CD8A, CD8B, CD9, CHI3L1, CLC, CLEC4E, CMKLR1, CMTM2, CPA3, CST7, CTLA4, CTSD, CTSW, CX3CR1, CXCL16, CXCL2, CXCL3, CXCL5, CXCL8, CXCR1, CXCR2, CXCR3, CXCR4, CXCR5, CXCR6, DOCK8, DUSP1, DUSP2, DUSP4, EGR1, FAS, FCER1A, FCER1G, FCGR3A, FCN1, FLT3, FN1, FOXP1, FOXP3, FTH1, FYB1, FYN, GAB2, GAPDH, GIMAP2, GIMAP5, GNAI2, GNLY, GZMA, GZMB, GZMH, GZMK, HAVCR2, HLA-A, HLA-DMA, HLA-DPA1, HLA-DQB1, HLA-DRA, ICAM1, IER3, IFITM2, IFITM3, IFNGR1, IGBP1, IKZF1, IL15, IL18RAP, IL1B, IL23R, IL2RA, IL2RB, IL32, IL3RA, IL4R, IL7R, IRF4, IRF8, ITGA4, ITGAE, ITGAM, ITGAX, ITGB2, JCHAIN, JUNB, KCNE3, KIR2DL1, KLRB1, KLRC1, KLRC3, KLRF1, KLRK1, LAMP1, LAMP3, LAP3, LAT, LAT2, LCK, LEF1, LGALS1, LGALS3, LGALS9, LILRB4, LIPA, LTB, LY86, LYN, MGST1, MMP9, MS4A1, MYC, MYO18A, MZB1, NAMPT, NCOR2, NKG7, NRP1, PASK, PAX5, PDIA4, PDIA6, PIK3AP1, PIK3IP1, POU2AF1, PRDM1, PRF1, PTGDR2, PTPRC, QPCT, RGS1, RIPOR2, RNASE6, RORA, RPN2, RUNX3, S100A10, S100A12, S100A9, SELL, SELPLG, SLC25A37, SLC7A7, SNCA, SPP1, STAT1, STAT3, STAT4, TBX21, TCF4, TCF7, TCL1A, TGFBI, THBS1, TLR2, TLR7, TLR8, TLR9, TMEM97, TNF, TNFRSF8, TNFSF10, TNFSF13, TNFSF13B, TNFSF8, TRAT1, TREM1, TRIB2, TXK, VMO1, VNN2, VPREB3, VPS28, VSIG4, VSIR, XBP1, YBX3, ZAP70, ZNF683

Column: jciinsight-6-147413-s191.xls-Neutrophil_DE_analysis-Unnamed_0; jciinsight-6-147413-s191.xls-Neutrophil_DE_analysis-Unnamed_7
Caption: Supplemental Data Set 1
Genes (77): ADGRG3, APOBEC3G, BAX, BCL2A1, BIN2, BIRC3, BTG1, CASP5, CCL3, CCL4, CCR1, CCR3, CD14, CD274, CD300A, CD37, CD4, CD44, CD48, CD74, CD9, CHI3L1, CLEC4D, CLEC4E, CMTM2, CTSD, CXCL16, CXCL5, CXCR1, CXCR2, DEFA3, DOCK8, FAS, FCN1, GAPDH, GIMAP2, GNAI2, HLA-DMA, HLA-DRA, ICAM1, IFITM3, IGBP1, IKZF1, IL18, IL1B, IL1RN, IL32, ITGAM, ITGB2, JUN, KCNE3, LAMP3, LAP3, LAT2, LGALS9, LTB, MME, MYO18A, NINJ2, PI3, PIK3AP1, PRDM1, RNASE6, S100A12, S100A9, SELL, SELPLG, SPP1, STAT1, STAT6, TNF, TNFSF10, TNFSF13B, TREM1, VNN2, VPS28, VSIR

Column: jciinsight-6-147413-s191.xls-CD274pos_Neutrophil_Gene_Module-Unnamed_0
Caption: Supplemental Data Set 1
Genes (37): APOBEC3G, BCL2A1, BIRC3, CASP5, CCL3, CCL4, CCR1, CD14, CD274, CD44, CD48, CD74, CLEC4D, CLEC4E, CXCL16, DEFA3, FAS, GIMAP2, HLA-DMA, HLA-DRA, ICAM1, IFITM3, IL1B, IL1RN, IL32, LAMP3, LAP3, LGALS9, PI3, PIK3AP1, PRDM1, SELL, STAT1, TNF, TNFSF10, TNFSF13B, TREM1

Column: jciinsight-6-147413-s191.xls-CD14mono_DE_SPP1_200ng_ml_vs_HC-Unnamed_0
Caption: Supplemental Data Set 1
Genes (76): ADA, AQP9, ARL4C, BAX, BLNK, BTG1, CBLB, CCL2, CCL3, CCL4, CCL5, CCR2, CD2, CD300A, CD36, CD4, CD52, CLEC10A, CMKLR1, CST7, CXCL16, CXCL5, CXCL8, EGR1, ENTPD1, FCGR3A, FCN1, FN1, GNLY, HLA-DMA, HLA-DQB1, IFITM3, IGBP1, IL1B, IL1RN, IL3RA, IRF4, IRF8, ITGA4, ITGAE, LAP3, LGALS3, LILRB4, LIPA, LY86, MMP9, MYO18A, NINJ2, NKG7, PCNA, PDIA4, PDIA6, PIK3IP1, RIPOR2, RNASE6, RPN2, RUNX3, S100A12, S100A9, SNCA, SPP1, STAT1, STAT5A, STAT6, TCF7, TLR7, TNFRSF8, TNFSF10, TNFSF13B, TNFSF8, TREM1, VEGFA, VMO1, VNN2, VPS28, VSIG4

Column: jciinsight-6-147413-s191.xls-CD16mono_DE_SPP1_200ng_ml_vs_HC-Unnamed_0
Caption: Supplemental Data Set 1
Genes (64): ADGRE1, BCL2, BCL2A1, BIRC3, C1QB, CCL2, CCL3, CCL4, CCR1, CD14, CD33, CD52, CD6, CD8A, CD9, CMTM2, CNOT2, CST7, CX3CR1, CXCL10, CXCL2, CXCL3, CXCL8, DUSP2, EGR1, EGR3, FN1, FUT4, GAB2, HAVCR2, ICAM1, IER3, IFITM3, IGBP1, IL15, IL15RA, IL18, IL1B, ITGAE, KLRK1, LAP3, LIPA, LY86, LYN, MGST1, MYC, MYO18A, NAMPT, NRP1, PASK, PCNA, PIK3IP1, PSEN1, RGS1, RNASE6, STAT1, STAT6, TCF7, THBS1, TLR7, TNF, TNFSF10, TNFSF13B, VSIR

Column: jciinsight-6-147413-s191.xls-CD274neutDE_SPP1_200ng_ml_vs_H-Unnamed_0
Caption: Supplemental Data Set 1
Genes (14): CCR1, CD4, HLA-DMA, HLA-DRA, IFITM3, IL1B, IL1RN, LAP3, LGALS9, LTB, QPCT, SPP1, TNFSF10, TNFSF13B

Column: jciinsight-6-147413-s191.xls-CD8Tcells_DE_SPP1_200ng_ml_vs_H-Unnamed_0
Caption: Supplemental Data Set 1
Genes (14): BCL11B, CCR7, CXCR6, DUSP1, FOXO1, IFITM2, ITGAE, LEF1, PASK, RGS1, SELL, SPP1, STAT1, TCF7

Column: jciinsight-6-147413-s191.xls-gdTcells_DE_SPP1_200ng_ml_vs_HC-Unnamed_0
Caption: Supplemental Data Set 1
Genes (16): CCR7, CD27, CD69, DUSP1, FOXO1, FOXP1, IL18R1, IL18RAP, KLRC1, KLRG1, LAP3, MYO18A, PCNA, SPP1, STAT1, TNFSF10

Column: jciinsight-6-147413-s191.xls-NK_cells_DE_SPP1_200ng_ml_vs_HC-Unnamed_0
Caption: Supplemental Data Set 1
Genes (19): ARL4C, CCL3, CCL4, CCND2, CD74, CD8A, CXCR3, GZMB, GZMK, ITGB2, KLRB1, KLRC1, LAP3, LGALS3, MYO18A, PCNA, STAT1, ZBTB16, ZNF683

Column: jciinsight-6-147413-s191.xls-B_cells_DE_SPP1_200ng_ml_vs_HC-Unnamed_0
Caption: Supplemental Data Set 1
Genes (101): ADA, APOBEC3G, BCL11B, BCL2, BCL2A1, BCL6, BIRC3, CASP5, CCL2, CCL4, CCL5, CCND2, CCR5, CD200, CD22, CD24, CD27, CD300A, CD5, CD6, CD63, CD69, CD72, CD86, CD8A, CD8B, CD9, CTSW, CXCL16, CXCL5, CXCL8, CXCR1, CXCR2, CXCR3, CXCR5, CXCR6, DUSP2, FN1, FOXO1, FTH1, FYB1, GAB2, GIMAP2, GNLY, GZMH, ICAM1, ICOS, IFITM2, IFITM3, IGBP1, IKZF1, IL4R, ITGA4, ITGAE, ITGAM, JCHAIN, JUN, KLRB1, LAMP1, LAP3, LEF1, LGALS1, LGALS9, LIPA, LY86, MS4A1, NAMPT, NIBAN3, PASK, PCNA, PDIA4, PDIA6, PIK3AP1, POU2AF1, PRDM1, PSEN1, QPCT, RGS1, RNASE6, RORA, RPN2, S100A9, SELPLG, SLC25A37, STAT1, STAT3, STAT4, STAT5A, STAT6, TBX21, TCF4, TCF7, TGFBI, THBS1, TNFRSF25, TNFSF10, TNFSF13, TRAT1, TREM1, VNN2, YBX3
